Source: Rummagene, which extracts columns of genes from supplementary tables. Genes are given as human symbols even where the study used another organism, and not in the table's order.

Genes (467): PRKCQ AKR1B10 INPP5A SOAT1 EPN3 CDHR1 CHAC1 YES1 SRGAP2 AWAT2 PGLYRP4 GIPC1 RPS7 PIM1 RPL28 PLA2G4E ELOVL7 AQP9 NCCRP1 RPS8 SLC26A9 RHCG TMEM63C SLC2A4 PM20D1 PPARG RALGPS2 CKMT1A DIP2C JADE1 APMAP YARS1 RHPN2 SPRR2F RAB38 IVL PLA2G4D PRELID3B DEPDC1B MATN2 SLC60A1 SLC27A4 DDIAS NAA15 TMEM116 DTX4 TACSTD2 PPP1R1B USP54 KPNA2 NIPAL4 LYRM9 SHB GINS3 SRXN1 ZNF665 SACK1A GNA15 KIF11 TLE3 CD9 SDR9C7 CGNL1 GK3 BDH1 PLCXD1 WASL UPB1 EIF1 SLAMF7 TARS1 PPP4R1 FOXA1 LTB4R CUX2 STAC HSP90AB1 SNX1 C9orf152 PSME4 ENAH NPAS1 IL36G APBA1 TMPRSS4 CDKL2 PNLDC1 TINCR GPR15LG AMD1 STAC2 PPIF ARHGEF10 TCN1 RPL14 ESPN ACOT4 RPS2 NAMPT FGFBP1 GTF2IRD2B NBEA PDE6A PRSS3 DDX21 DUSP14 KYNU SLC46A2 PARP9 ELL2 PHYHD1 CCNA2 RTL5 TMEM117 TXNDC9 UTP11 ROPN1B ROPN1 TMPRSS2 TMEM79 CARD14 EIF4E HPSE AUNIP AP2S1 DDX39A RGMB LCE3A EPHA2 STARD9 GBP1 EEF2 S100A7A PRMT3 PPARGC1A FLVCR2 RPS3 EDA ADGRG2 ASPG BLM STRN3 TMEM45B TOP2A BMAL2 FRMD4A PLA2G4B GDA TPBG TOP1 FAM13A BZW1 NEK2 ACTG1 RPL24 FAM110C PGM2 RPS9 RRM2 GAL CKMT1B UGCG PRDM1 DLG2 MED8 MYH14 VIM PNP DBNL CYB5R4 CLCN3 MTURN NCALD KCNK6 XDH UBE2F GRHL3 STAT1 PRSS22 NDC80 MREG DNER RPL27 SULT2B1 LYNX1 CFL1 ULBP2 BUB1B SLC6A14 CARD6 DUOXA1 ACOT2 NRBF2 RPS16 IL36RN PRIMA1 NUSAP1 HAO2 AGFG2 GFOD2 PEG3 TMEM47 HMOX2 SLC26A3 LCE3D ELMOD1 ADAP2 KCNJ15 KLK10 CNOT6 RPL41 GFUS TUBG1 MAST1 ACP7 STAR PLCB4 RPL18 RPS15A TEX101 EIF4A3 CYP4F8 EPHX3 IL36A SPTSSA LGALS7B FAM43A ELOVL5 ANKRD33B GBA1 PLIN2 TMEM40 PRSS27 RTN4RL1 DTX3L C2orf72 RPL29 MICALL1 EIF6 PTMA S100A12 SPTLC2 SCYL2 CHDH S100A6 CCDC85C FBXL16 PRRG4 LYN HEPHL1 RPS27A AWAT1 RPL26 TMEM54 CYB5R2 RAB25 MOGAT1 AADACL3 CD74 RDH12 GCH1 PPARD MTMR11 STUM RPS19 HMOX1 ID4 SPC25 AK7 NR3C2 GJB2 ATP6V1B2 DGAT2L6 BLNK SDCBP2 MAPK6 FCHSD1 NUDT15 CCNB1 METAP1 ZWILCH PGLYRP3 RPSA GATA3 DIMT1 AASS STAT3 RPS11 FA2H ZC3H12A SOST PLLP LAD1 IRAK2 ECT2 COBL SP110 PLA2R1 IL4R OASL RPL8 PTPN21 GJB4 FOXI1 LDHD LMNB1 PIGA IYD MXD1 C5orf46 PTTG1 CYP4F22 CDK5R1 CYP3A4 LYPD6B RPS12 XPOT GDPD3 EIF2S1 HR RGS9BP A2ML1 RPL10 SLC5A1 GBP6 RABGGTA HAL RPL17 RPS10 CHEK1 SLC7A11 SPDEF RPL23 OLAH TREX2 PCLAF DCUN1D3 RPS17 TGFA RASGRP1 CHP2 ARHGAP11A PDZK1IP1 TRIM14 MELK DSG3 EHF STIL IL17RE FAM153A PRKCH HS3ST6 KLK9 SYPL2 RPS15 LONRF2 ABCG4 ABCA12 ELAPOR1 ATP12A CSTPP1 CXCR2 FRMD8 NFKBIZ TMOD3 PDE9A MPZL2 PRDM6 RGS20 RPL11 LCN2 PNPLA5 HIF1A GYS1 AMY2B ASPM FAR2 PPP2R2A PLD2 SERPINB13 UST CRAT PSME3 ESRP2 GPRASP1 GM2A HGD RPL15 CPSF2 FAU TMEM97 TPT1 AMMECR1 INSIG1 THRSP CNDP1 MYO5A VRK2 DMKN IL34 PLEKHA6 ARL5B CFTR PADI2 CD274 KLK1 SNTB1 SGK2 TGM1 RPS4X DBF4 NOD2 DIXDC1 CCNE1 CXCL14 RPS5 SHROOM2 ATP6V0A4 TTC39A TGM3 ST14 OAS2 RPS18 CYRIB HOMER1 GOT2 PYCARD SLC44A4 ATP2A3 ACSM3 RPS13 RPL10A PTP4A1 BIRC5 TMPRSS11D WNT2B SOX7 GSPT1 PSMC4 RPS14 LCE3E UPP1 SLCO4C1 SMOX ABHD17C ELOVL3 CHI3L2 TRIM16 ZNF667 ATP11B RNASE4 CYSRT1 COX4I1 KIF23 NLRX1 DDO GJB6 ARHGEF26 SLC12A2 IDH3A FITM2 DSG2 TMT1B HACL1 CHRM3 PLBD1 TMPRSS11E
Column: JCMM-25-6925-s009.xls-gene_noncoding-Unnamed_1
Caption: WGCNA. Then, a subnet network with 50 DE‐lncRNAs and 480 PCGs was extracted (Table **S4**)  Table S4  Click here for additional data file

Genes (1050): HCAR3 HABP2 SPP1 FBXO45 GPX2 CAMP PPARGC1B DLX2 HOXD13 EREG AIM2 PCP4L1 IFI27 IKBKE TK1 PRKCQ GPR18 ITIH1 EPSTI1 CLEC7A IL36G NLRP7 KCNJ15 SMOX CDC20 ABCG4 ADAMTS4 STEAP1B C6orf47 FUT7 H2BC14 HERC6 TBX20 IL21 MFSD2B P2RY10 AGAP2 RAD51AP1 CLDN24 KIF18A LCK NRAP SPRR2F CTLA4 FSD1 CSF2 CDX2 NTRK1 ZWINT RNF222 DLGAP5 SYNPR SLC16A6 ITK ULBP2 GLT1D1 TPBG BPIFB4 CIMAP1B TMPRSS4 FAM111B SAA4 ALDH1A3 RUFY4 SOX7 DEFB4B ZBP1 SHD RDH16 SYCE3 CD83 KYNU CXCR2 LENG9 GPR15 NOXO1 SPRR2E EGR4 IL17C FCGR3A RTP4 MX1 ZNF831 GINS1 S100A8 GRM8 SELL HOXB13 PSG2 SPTLC2 OASL LRG1 CXCR6 CHRNA9 CALHM6 C19orf84 DDX60 SOCS3 APOL6 IL36A PBK PTTG1 GJB2 PAX5 SLA2 TAS2R40 SLC28A3 FABP12 MMP1 NKX2-8 S100P SLC22A13 GINS3 CSTA MFHAS1 CD7 PKMYT1 TLL2 PDE10A MTCL1 CLEC4E NCAPH CCL2 SLC32A1 KCNJ6 APOBEC3B KIF18B NCAPG NETO2 SKA1 SACK1A CNNM4 H2BC3 PPBP KLF1 PAX9 IL6 ZAN SPRR1A SPOCK2 GBP7 MCEMP1 SERPINB3 ATP12A TICRR TMEM163 AREG KLRC1 PRSS53 LCN2 NUF2 SPINK6 GNRHR TGM1 TCAF2 RAET1L C7orf57 HJURP ABCA12 TNFRSF4 AMMECR1 IL36RN IRF7 C11orf87 PPARD RSAD2 MYBL2 SGO1 ARG1 FOXP3 CDCA2 PI15 PLA2G3 PLSCR1 ATP6V0D2 GPR61 GSDMC ACOT11 NABP1 TRPM6 C8orf74 POLQ GDPD3 IL4I1 PGLYRP4 UBE2C SHOC1 SBNO2 IQGAP3 FERMT1 SPRR2A CENPN LAG3 TMEM92 IFI16 MAP3K9 CD226 CCDC60 H2AC16 FCGR3B SPC25 TEX101 OLR1 CXCL17 FOSL1 SGO2 TMEM165 ZNF80 CLDN34 MYH13 IL21R DEPDC1B SPRR2B ACE2 OCM2 HP CYP2E1 BMAL2 APOBEC3A AGER CCNA1 CCL8 ACP3 S100A9 CDKN2A BRCA2 OGDHL SERPIND1 HPDL BLACAT1 GINS4 ZIC4 CXCR4 IDO1 MX2 FBXO10 CHST4 NPC1L1 DDIAS HRH2 CNGB1 LGALS9B UGCG HYAL4 CFB TRIM22 PROZ H3C2 TIGAR CHAC1 LCE3A SOST HAPLN3 TYMP PRDM12 IFI44L ANGPTL4 NOD2 EN2 SLAMF1 BATF2 ZBED2 CLSPN KPNA2 KRT76 IL18RAP OTOP2 IQCF1 IFIT1 PITX1 NKG7 HEPHL1 NIBAN3 SYCN TMC5 SELE MAD2L1 DSG3 SLCO5A1 CXCL8 PRSS21 CD38 XAF1 PSG1 COL6A6 STEAP4 PTAFR SLC38A8 SHCBP1 LAIR2 TRPA1 SPIN4 TNFRSF9 PLA2G4E LILRB1 CCL11 MRGPRX3 GPR31 RELL2 UTS2 HELZ2 SPRR1B H2BC9 ARL11 DNA2 IGLON5 ERVMER34-1 CCNB1 DTX3L ECT2 SPIB FCN1 B4GALNT2 AURKA POLE2 SERPINB9 LTF ERO1A CPNE7 NEK2 ASPG EPHA8 GBP5 NWD2 OTUB2 ADAM12 SH3GL3 BLNK ADH7 FFAR2 IFIT3 LILRA4 ADAM23 CHRNB4 IFI44 PARP9 KIF4A FBXW10 HMGA2 SERPINB1 CLEC4D GPR65 KCNG3 SKA3 NR4A3 CD36 CSF3 MEIKIN PCSK9 CLEC4C CXCL1 MTFR2 PGBD5 TRIM58 PLA2G4D TROAP STIL USP17L1 PHLDA2 ANLN SALL1 PDSS1 PRAC2 TRPV3 ZYG11A ADGRG5 HASPIN RHCG MREG IL12B DEPDC1 IL22 CXCL5 H3C12 IL12RB1 KRT6B RNF223 DKK4 CST7 SEMG2 E2F8 PTCRA SCNN1D CDC45 H2AC12 STARD4 IGFL1 NFKBIZ TMEM151B ACP7 CYP24A1 EPHA2 ETV4 CENPA CARD14 IL19 TACC3 CTXN3 PGM2 ETV3L EPGN IL17F CCNE2 TNFRSF21 SAA1 BIRC5 CDC25A SLC16A10 MCIDAS TSACC CYP27B1 OAS3 NUP210 ENTHD1 H2AC14 MLKL CD177 CIP2A CLEC3A SYT4 FCRL1 ZIC5 HK3 PTPN22 BRINP1 NMI HBEGF IL26 H3C3 POLR3G B3GNT3 SLC52A3 STAT1 GALR2 MYCBPAP SLC5A1 UPP1 CXCL6 KLK12 SRMS POC1A BLM IL12RB2 ELF3 ZP4 KLK6 FAM3D TIMD4 ELAVL3 MUC4 HS3ST3B1 SPAG11A NEIL3 CXCL2 INA IL23R LIPG PCLAF KIF20A ST6GALNAC1 CEACAM3 TSPAN10 UGT1A9 RAD51 PNMA6F CCL20 PARP14 CD300E TUBB3 CARD6 SPINK9 SHROOM2 PRAME ESCO2 FAM43A EBI3 SIGLEC12 IL23A FPR2 PROB1 WNT5A KCNH1 RIGI ORC1 KRT37 CYSRT1 ZIC2 GTSF1L CENPK CNFN CCL18 LCE3C SAA2 SH2D2A FCMR CCNE1 CXCL11 DDX60L EZH2 ATP10B HELLS C2CD4A CCL4 NT5DC4 PRSS22 SLC18A3 KIF24 HS3ST3A1 ARL5B ORM1 LMNB1 XIRP1 EEF1AKMT4 PDCD1 IL24 TMPRSS11D GCNT4 IL20 DIAPH3 CD6 GLB1L3 MTNR1B OTOP3 TNFSF15 RAET1G TAS2R60 A2ML1 SLFN12L CENPI MTNR1A AANAT TYMS ACRV1 CYP2S1 SMIM35 IFI6 SLC16A9 SLC26A9 UGT1A8 GCH1 KRT6A AGMAT ASF1B HRNR CD300LF ADAP2 CENPE GPANK1 CHRNA5 HTR3A CDC6 SPRR3 CKAP2L ZDHHC21 NUSAP1 CD164L2 DXO CATSPERB KLRD1 SLC4A10 GPR158 MPZL2 LMAN1L IL1B SPRR2G KRT24 TGM6 TNIP3 NOS2 LAMP3 BCL2A1 DTL P2RX5 CLEC17A CCL3 SAMD9 CTPS1 SLAMF6 LDLR FAM169A NT5C3A NLRP2 FOLH1 FZD5 ZNF878 GPR171 S100A7A KCNJ2 ERC2 TMPRSS11A CDC25B PLAT ZNF695 ISG15 COXFA4L3 TRIML2 PLBD1 TREM2 TGFA PNMA5 SPIC CPA5 UHRF1 NEU2 BUB1 ACTL8 VNN1 PHEX UGT1A10 XRCC2 ULBP1 OAS1 TRIM48 CDCA8 SLC7A1 TOP2A SCN2A CDK5R1 CDC25C CD2 TCL1A SLC23A2 CCNP IZUMO1 FUT3 TXNDC2 PRDM1 GTF2H4 CBX2 GDF6 CD3D SLC47A2 CXCR1 TNFSF18 AASS SLC7A11 MMP12 HOXD11 GEN1 FUT1 EPN3 SIT1 FASLG S100A7 CCR5 GNLY SNX10 TRIP13 ADGRE3 CD24 E2F7 PMCH OR2AG2 CCL1 CEACAM4 SPC24 IFNE SDR9C7 ADAM19 PLEKHG7 PIF1 HAS3 CMKLR2 ENKUR ANKRD34B APOL1 SLC6A15 CCNA2 GPR174 HPCAL4 BSND TREML1 BIK TMEM229A ALG1L2 BIRC3 S1PR4 IRF1 ADCYAP1 HRH3 SULT1B1 PLK1 CMPK2 SLC6A14 DSC2 TEX15 ARL14 AMPD3 ARHGAP11A NOCT JAKMIP1 TIGIT RGS20 AKR1B15 DPPA4 PROK2 SPRR2D HK2 HAL APOL2 RNASE2 S100A2 IL36B SSTR3 KIF11 CD27 ASPHD1 CFAP251 GPR25 MXD1 ORC6 WFDC12 DNASE1L3 TREX2 CXCR3 CACNA2D3 CCR4 KLHDC7B RASGRP1 TRIM14 KRT16 HORMAD1 TMIGD2 FCRL3 CRABP2 FBN2 SH2D5 ASPM PLA2G2D CLCN1 AKR1B10 ITGAL GZMA SAMSN1 TPX2 RAD54L PDZK1IP1 PGLYRP2 FCHSD1 MESP2 DUSP9 UNC93A ZIC1 CSF3R ORM2 RIPOR3 CAMK2N2 H2AC4 CENPF KLK10 LRRC8B CCL7 GCOM1 ANKRD31 TTC39A FCGR1A ALPL LCE3E LILRA5 GNA15 FOXM1 PRR11 ATP6V1C2 MDFI ANKRD62 MIP ACOD1 SBK3 CYP27C1 CACNB4 SMCO2 BUB1B FUT2 CALCA SASH3 KLRB1 KPNA7 GK XCL2 UBA6 AURKB H2BC17 FCAR GPR84 GBP1 RTEL1 ADAMDEC1 ICOS TREML4 CYP26A1 PSMA8 LCE3B C12orf56 ADGRE1 CD247 PRSS27 ISG20 H1-5 RNF224 MKI67 CHRNA3 CPA6 LCE3D USP18 TBX21 CH25H CEMIP LRP8 LRRC74B CXCL9 HTR7 CHI3L2 CCL22 TCN1 CKS2 RND1 PLAC8 TMEM171 TTC24 SLC4A8 GGH TMEM132D ELOVL7 PAEP CHAT SAMD15 KMO DUOXA1 TIFAB LILRA3 SERPINA1 LILRB4 KNL1 EHF CCDC63 CCNB2 H2AC13 STRIP2 NAMPT LUZP2 GDA CHRNA6 AUNIP F12 NYAP2 CHST1 CD3G LRRC55 PARP15 PPIF CD3E FREM3 DEFB4A HPSE UBE2T FKBPL RGS1 CHAC2 EPOP ERCC6L ADM2 TEDC2 SMPD3 KCNK10 CD80 TACR3 AMER2 HTR3B HMMR LYN SIGLEC7 GOLGA6L22 AEN CLEC6A AP1S3 CDK1 IFNG CXCL3 GRHL3 HNF1B PRDM13 PLEK MMP3 GALNT6 GPRIN1 CASP5 KLK9 CDH3 ACKR2 UNC5A GPR15LG FAM110C TRIM72 IL10 GNG8 IKZF3 SIRPG SERPINB13 DYNAP BCL2L14 TREM1 FER1L6 TECRL DDN SMCO1 GPR68 ZFP92 ERFE SLC16A1 CXCL10 SIGLEC9 TTK LRRC20 ADGRF1 TAP1 VSNL1 PNP SH2D1A APELA LBP COL4A4 RNF225 REN SLC2A7 PLCXD2 SERPINB4 CEP55 LTB4R SLAMF7 ZBTB32 GBP6 KIF23 CCL17 PNOC GTSE1 OSM MMP9 EIF4EBP1 IRAK2 TDO2 CYP4F11 RRM2 CD5 CES3 ABHD17C BRIP1 CLEC2L LGALS9C GK3 OR1Q1 ANKK1 JAK3 ALOX12B SLC7A5 CDCA3 TGM3 IL4R FABP5 SLC12A3 TEDDM1 ENTPD7 KIF15 CFAP99 KIF14 CCR7 CDCA5 FGFBP1 MELK KHDC1L UBASH3A HSD17B1 MMP10 MEFV NDC80 C9 IL2RA FDCSP KLK13 FIBCD1 TMEM45B CD28 GJB6 S100A12 CLDN17 HSH2D IL17A ZC3H12A RELT SPAG5 VNN2 GJA3 DAZL UGT1A7 IL7R RGSL1 FOXE1 HEATR3 TMEM86A MPHOSPH6 EPHB2 MYLK2 FPR1 PARPBP KIF4B CDH26 CXCR5 CYP7B1 WDR4 XDH CDKN3 SVOP CGAS PCSK1 CNTNAP2 FBXW10B TREML2 FNDC9 CPLX3 FUT6 SLC26A4 GBP3 SKIC2 PLA2G2F MYO1H STYK1 GZMB KCNK17 OAS2 MAGEB17 DHRS9 PI3 PRRT4 HOMER1 KBTBD8 TLR10 MCM10 IFIH1 OR2W3 BMPER CXCL13 CD274 FLVCR2 LYPD1 AIF1 KIF2C SYT5 PYHIN1 KRT6C ARSF EXO1
Column: JCMM-25-6925-s006.xls-Up_DEGs-Supplementary_Table_S3_List_of_Differential_Express_Genes_DEGs_used_in_this_study
Caption: and 2173 down‐regulated genes were observed in psoriatic skin compared with normal skin (Table **S3**)  Table S3  Click here for additional data file

Genes (1605): SSPN GREM1 PAK3 CCDC180 ZNF665 LRRC7 FAM153A SYNE4 RORC B3GALT1 PRLR OLIG1 TAFA5 ZNF415 BRINP2 FMO5 FSIP2 SLC5A2 CLEC4F MYH1 CSPG4 SLC25A34 ITGA8 ANGPT4 DNAH11 PRRG3 CRB1 STUM KLHL40 CCDC166 BEAN1 CBLN4 KRTAP10-10 GRIK5 LEFTY2 CAB39L DKK2 C16orf96 PCDHA12 HOXB5 GPC6 SIM2 PCDHA11 MTURN RIMS1 TAS2R31 PCDH11X FZD8 SPATA31D1 TMEM269 PPP1R3G PDZD7 JAKMIP2 SHC2 CNTN2 CKM CSN1S1 LGALS12 DUSP29 SYNM CFAP65 PLPPR5 CD8B2 CATSPERG SPATA4 FRRS1L PLN ESRRG KRT82 ERAS CAMK2B TMEM178B KRT79 SEL1L2 DIRAS1 LGI3 TRHDE MYLK KLF14 CALCB AADACL4 FOXN4 ABCC8 APCDD1L TRIM55 ERICH2 PLPPR1 PPARGC1A CRIPTO3 IGFL2 SNCG SERTM1 SYT10 ELANE KRTAP5-6 TJP3 LMX1B SYDE2 CDHR4 C1QTNF9B NUPR2 TNNT2 PCDHGB3 SYPL2 CDH10 PDLIM4 CMTM5 COL11A1 WFDC3 NBEA MAP3K15 AGPAT1 NRG3 CBLN1 KRTAP19-5 ALDH1A2 TMC4 P2RX1 HS3ST6 HOXA11 CLCNKB DRICH1 CIMAP3 ATP6V1B1 GTF2IRD2 MDGA1 KRTAP10-7 PLPP7 PRUNE2 KRT33A NCALD PTPRU AGBL4 GH1 PTPRQ KRTAP20-2 SYP KRTAP26-1 NKAIN4 BTC RETREG1 TMEM61 KIF12 PRAP1 CDKL2 GPR50 DPYSL5 PLCH1 RNF128 KRTAP13-2 TERB2 KERA DNAI1 BCO1 MYL4 SLC9A2 SRARP NTM ACOX2 CA4 FIBIN JPH2 KIAA1549 MB EPHX4 TAS1R3 CPO GRP WDR72 KRT31 KRTAP5-11 GOLT1A PLK5 GJC3 GRIA4 KLHDC9 GREB1L SLITRK4 ALX4 NPBWR1 FILIP1 WFIKKN2 ASPNAT CSMD1 KRTAP19-1 RGS9BP DMD PDGFRL PAK5 LRRC3B PCDH15 WFDC10B SPRR4 MC5R CHRNA1 PKIB SPMIP5 ADRB1 ACOT2 PTPN21 GLIPR1L2 HRCT1 SPINK8 BTBD16 SLC7A3 CUX2 OBP2B AR SLCO1A2 CASQ2 C14orf132 CADPS IP6K3 GYS2 ADH6 CTXN1 PWWP3B APOB OCSTAMP KCNH2 NCMAP CDH18 KCNMB4 PAPPA2 TCHHL1 PCDHB16 NOG SLC5A7 ISM2 JADE1 C1QTNF7 CLGN KIF19 SEC14L3 GPRASP1 HEPACAM GDPD2 SCARA5 PEX5L CAND2 NXPE1 AQP4 CYP1A1 CAPN6 FGFBP2 CACNA1S KRTAP9-8 DCST1 ENTREP2 IL31RA GSG1 ERBB4 ROR2 SOX8 NTN1 LOC730098 SLC13A3 EDN2 PRR36 SHISA9 RSPH1 SLC7A9 FADS2 CFAP107 KRTAP9-7 NR3C2 CLDN19 SLC22A17 GRXCR2 CGNL1 HS6ST2 CLMP SLC35D3 ABO HSD11B1 APOA1 NUDT10 ZFP28 ZNF667 SPATA21 GNAZ KRTAP16-1 KRTAP29-1 WBP2NL DUXB NRN1L PCP2 FOLR1 LOXL4 ZSCAN4 ARFGEF3 CCR10 PDLIM3 FA2H GABRB3 A4GNT PAMR1 OPRPN KRT33B HID1 MYMX LRRC18 PLAC1 ANKRD66 GLI1 PKDREJ PLEKHB1 DACH1 GRM1 KRT20 KRTAP12-2 SERPINA4 SRD5A2 LDB3 NKAIN3 ZNF404 CHRM2 EDAR KRTAP2-1 ANGPTL5 KIF26A MRAP MAG CEACAM7 CCKBR FCN2 NDNF GRIK2 IL34 PROKR1 SLC25A2 EPX TMEM8B CAPN8 GLYATL1 AHSP NXPE4 PCDHGA3 VWA5B1 AWAT2 TSPAN2 TCEAL2 WDR87 IBSP CLEC4M APBA1 TCEAL7 ENPP5 EMILIN3 PNCK C1QL4 UBE2QL1 SPAG6 DDAH1 CNTN6 NRXN1 HS3ST5 SERHL2 OC90 SORBS1 PECR CYP2B6 APOC1 HAPLN1 MYH7B SGCA ANKRD18A AADACL3 FRMD1 FOXI2 SLC35F1 LRRC17 NEXMIF AS3MT AGFG2 RTN4RL1 LRIT2 KRTAP4-8 ADRA2B TOGARAM2 NMBR SLC28A2 PADI4 NPIPB2 PCDHGA7 CORO2B BCAS1 TLCD4 PCDHA3 KCNB1 ASIC2 ZNF727 ACSBG1 KRTAP5-7 MRGPRE B3GALT5 IL37 TSPAN8 GALNT17 PLIN4 ROPN1B SLC13A2 SCIN BHMT2 SLC27A2 VSTM2L HPX GJC2 CLEC2A CNKSR2 SYT17 PCDHGA8 ACTA1 ASB4 SH3GL2 MT4 UST PKLR FUT9 PRIMA1 PTCHD1 TNNC2 TMEM130 NR1I3 SPMIP6 DCLK1 LEPR SOWAHA HELT ACTC1 OXGR1 SP9 TRIM45 METTL27 KRTAP9-3 SPMAP2L LDLRAD1 SYT6 CA9 LRP4 NTRK3 OLAH ATOH1 NPPC SFRP5 PRB1 LINGO2 GRIN2B SLC30A10 HS3ST2 USH1C LIF FGF16 NXPE2 CNTNAP4 RAI2 GPD1 PRKN RHPN2 GPM6A KCNQ4 TRIM54 TMT1B GLRB GAL BCAR3 SLC6A2 KCNJ1 PRB3 SLC1A6 KRTAP17-1 KRTAP10-1 BMPR1B TNMD PPP3R2 MAGEA11 NPY2R HAO2 DTNA ZMAT4 DNAJC22 NLRP11 ART3 KLF15 TGFBR3L WNK4 C19orf18 KRTAP4-9 GPT LRRN1 CHRM1 CYP4B1 ELOVL3 DYNLRB2 NPY4R NECAB1 FBXL16 CSMD3 MAPK8IP1 DBX2 TMOD1 STK32A ADRB2 CADM2 SEMA3D LHX3 PHYHD1 PHACTR3 PMFBP1 MAP6 DRD4 ADRA2C BMP5 CDH2 CAPN11 SLC25A18 SYN2 TMEM255A CLDN25 ASTN1 LRRTM4 GPC4 PCK1 ZNF626 ACTBL2 KRT77 LRFN5 GALNTL5 NALCN KNG1 AWAT1 TCEAL5 INSYN1 NCAM1 H2AC8 TMEM213 HIF3A OGN NXPH3 NPY5R SLITRK6 ABHD12B AQP2 CNTN4 IGSF5 TMEM35A WSCD1 CYP39A1 PTH2R KLRF2 GFRA3 FBXL22 C1QL2 DNAI7 PCDHAC1 ARHGEF26 CKMT2 INHBC GPR179 TRARG1 HSD17B13 WNT2 PSD2 ISM1 RIMS4 CHRM4 LHCGR KRTAP10-9 PSCA SPSB4 COL21A1 KRT27 CFAP70 GCKR SLC17A7 PCDHB5 PTN TEX35 FBP1 C1orf105 IRX1 C20orf203 ELMOD1 CRABP1 STRIT1 ZNF135 SLC2A4 DDC NKAIN2 SPEG RNF150 HSPB7 FOXC2 SEMA3E LRRC4C FN3K BIRC7 CCDC8 RBFOX1 KRT4 KRT39 COL20A1 GPR146 ZNF418 PPP1R1A KCNV1 CYP2W1 TMEM179 SERPINA12 UGT2B4 HEATR4 CRY2 GAP43 EGF KRTAP5-3 ABCG8 MEIOB DNAH8 SERPINA5 CHRNA4 KCTD17 PLCH2 HTR1E TMEM116 CA6 SGK2 CHST8 F3 GXYLT2 UGT2A1 GPC2 VSTM2B UNC5C FLNC ITM2A FAM133A SMIM31 VWA2 IGSF9B ROPN1 CHD5 GABRD ADAMTSL5 SFTPC AKAP14 CFAP74 THSD7B LEP TESC PNMA8B PYGM SLITRK5 MAT1A PCDHGA6 CA13 DMGDH CIMIP2C TSPEAR GLI2 ADIPOQ KRTAP10-3 MPZ AFF2 RPRML LAMB4 SCN4A MSTN KRTAP4-3 P2RX2 HSD17B3 CHL1 TNNI2 RBPJL CDH7 SPINT3 LYPD6B ADAMTSL3 SCGB3A2 VXN FFAR4 PACRG SOX5 PELI2 SEZ6L SSTR4 MORN5 NOL4 PLEKHD1 BACH2 TFF2 KASH5 UPK3B DIO3 SHISA3 CATSPERD EDIL3 PDK4 SMIM1 GRM6 EPHA6 CYP3A4 ZSCAN18 AIRE SLC3A1 DES FAM221A HEPACAM2 TRDN TSPAN1 KRTAP21-2 DLG2 SP7 PNLIPRP2 EXOC1L GALR1 TMEM72 CDH20 HGD STK31 DMRT2 ADH1B KRT25 FAM3B PTH1R NRK ALDH1B1 HAND2 C9orf152 RBP2 DAW1 KRT36 CIMIP2A ADSS1 NPR1 SCGB2B2 DCST2 TMEM225B TNNC1 G6PC2 PLIN1 TLE2 SCGB3A1 DOK7 FAM131C MS4A15 WFDC13 PLPPR3 CRAT ACADL NPTXR FXYD4 TMEM139 KRTAP4-1 UMODL1 PDE6A TAC3 EDA RPE65 CRACR2B ISLR2 GJD4 CHRM3 CLDN23 TAS1R1 KCTD16 ANGPTL7 ANG PTPRN TMEM215 CCL27 TMPRSS7 KLK1 KRT72 MAPK4 LMX1A ANXA13 CNN1 KRTAP5-10 LDHD SLC22A9 HHATL SLITRK3 GNG7 CNTFR TNNT3 AQP7 POPDC2 ARHGDIG BHMT RADIL DENND2A ART5 SLC26A7 ALB ELAPOR1 HSD3B1 TMEM91 DGAT2L6 CFAP90 AGR2 FOXO6 ACOT6 ASIP SGCZ KRTAP10-2 CACNG4 CEL PLLP REELD1 OLIG3 CASKIN1 KCNJ4 GAS2 NYAP1 GATA5 C1orf94 AHSG CIMAP1C ZNF578 ADAM22 ZNF385B KRTAP8-1 ADHFE1 FST SGCG ABCC12 SLC6A13 NPAS1 SLC45A1 MYH2 CHRNA2 ATP13A5 WFDC2 ATOH8 HPGDS CECR2 NNAT TOX3 TMPRSS5 MYH7 ARL17B TMEM210 MERTK CCDC172 HS6ST3 IL1RAPL2 CACNA1B IRS4 MUC7 PDZRN4 ADCY2 GREB1 FAM81B NPTX1 ROS1 PRR4 CHADL SMIM10L2B MNX1 PALM3 CTNND2 RBM11 SUSD2 DNAH6 ACSM3 CPNE6 KCND2 SLC22A31 SIAH3 SPX VPS37D ZBTB16 WNK2 FNDC1 CFAP73 AQP6 SCN5A CAPN9 MYH3 MS4A18 CADM3 SACK1E GRID2 ADGRB2 VTCN1 PCDHGB5 CFAP91 C5orf46 PHF21B CLCNKA LHX2 KCNJ13 PIWIL2 MC2R STXBP5L ST6GAL2 ADCYAP1R1 PTGDR2 C3orf80 PCDHGB4 CYP1A2 NRXN3 SSTR1 TNNT1 TPH1 TMPRSS2 GPR12 RHOBTB3 PCDHA10 SCGB2A1 PCDHB11 C10orf71 LRRTM3 SNTB1 KCNH6 KRTAP4-2 ZNF676 CBS KRTAP6-1 PHYHIP DKK1 SIX3 KBTBD12 CAPZA3 KRT71 PLAAT5 NAT2 OSTN PDZD4 AFM CLTRN SCRG1 ATP2B2 RGS6 LACRT KRT40 ETNK2 IGFBP6 CASQ1 PNPLA3 ZDHHC11 CIDEC XKR4 CLUL1 RGMB IQUB ZFP2 GRIK4 ZNF677 SGSM1 PSAPL1 SCG3 FRMPD3 CRACDL ANKRD33B MATN4 PLPP4 FAT3 EPHB1 ADRA1A TNN FREM2 CXXC4 UGT2B11 ALDH1L1 VGLL2 SLC22A7 COX6B2 ATP1A2 CNGA1 STAR RFX4 SLC9C1 KRT32 RGR ACP4 NXNL2 CALHM5 PRB4 SHISA2 KRTAP9-2 AQP8 FABP7 ZFR2 GLIS1 ACSS3 CDH4 TMEM132E KRTAP4-4 MUSK TUBA8 UPK1B KRTAP4-12 KRT83 KISS1R SCUBE1 MLC1 CLDN3 NLGN3 FOXA1 SHANK1 CHAD ODAD1 SLC8A1 MMP28 ADGRV1 PNLDC1 PAPLN PALM NOVA1 ZNF528 ST6GALNAC5 ZC2HC1B KLHL38 CLDN16 VN1R1 GLT6D1 NELL1 FAM117A SLC14A1 DEFA6 FGF9 FXYD6 BHLHA15 HPN SOX11 UGT2B28 PNPLA5 CACNA1H LRRC3C KCNJ3 PCDHA13 PDGFC KRTAP1-4 FCER2 COCH PRKCB HCN4 EDN3 KRTAP5-1 LGI1 GRIFIN VIPR2 MYBPC1 LASP1NB SLC5A9 ELFN2 SCN7A GPR17 CST6 KRTAP10-5 CCDC110 NTN5 CST1 KIAA0408 FCGBP HAPLN2 IZUMO2 TPSG1 ZNF423 NPY EPCIP SP8 PGM5 NR1D1 SMIM10L2A FAM171A2 GRIN2A GABRA2 GDF7 ZDHHC15 PITX2 RBP4 MUC16 MAP1LC3C SLCO4C1 ILDR1 ADGRL3 HPSE2 FLRT1 KRTAP19-3 KRT86 PIWIL1 DDX25 TACR2 GABBR2 FAM227A CHP2 GALNT16 GAL3ST1 NTF3 CPEB1 CHDH VIL1 LEFTY1 RASGEF1C VIP RIMKLA PRB2 SEC14L6 ACTG2 ASB5 KRTAP3-1 GPR149 LGALS4 CPNE4 MISP3 SEMA3B ZNF273 NUTM1 SCGB1A1 PIRT LRRC10B DDO MLXIPL CLSTN2 ENHO AARD LARP6 ZNF853 DRP2 XIRP2 NKX2-2 CCKAR ADGRA1 TMPRSS11E AMPH FOXC1 MRGPRX1 IQCN GALNT15 KRT35 TCEAL6 KRTAP12-1 KCTD8 SLC26A5 OXT HES7 EXTL1 FOXD1 NXNL1 SALL3 SP5 PCDHGA4 FBN3 ACVR1C PRR15L WIF1 P2RX6 KCNH8 MAB21L2 C1QTNF9 ZSCAN1 TIMP4 PNPLA7 ZNF577 GRM3 SNAP91 PNMA8A FADS1 DIRAS2 MAGEL2 C8orf88 MAPT NBL1 P2RY4 AXDND1 TTC6 ADCY5 MALRD1 MROH2A ABCA4 KCNJ16 AGTR1 SLC30A2 DNALI1 MYEOV NHLH1 SLC26A3 CAV3 CNDP1 SLC2A14 KCNC2 PCARE ECT2L C7 SYNPO2 LYPD6 RND2 ITGA11 ASIC4 TMEM132B TG KRTAP11-1 PRPH PBOV1 KRTAP10-11 SOHLH1 PPIL6 PDYN BEST2 PLCZ1 CIMIP7 HNF4A LMOD1 C10orf67 KRT85 TSHB BMP3 FBP2 ASB2 PRKAA2 DCC PEBP4 TPPP DCDC2C ZDHHC22 GREM2 BNIP5 KCNU1 GJB4 RHOXF1 GSTM5 COL28A1 LCE5A LRRC31 PEG3 MYH14 NOTUM C2orf72 MUC1 CFTR KLHDC8A CMYA5 MYO3A DEFB132 LMO3 ANKRD24 FABP1 KRTAP2-4 COBL CIMAP1D ANKFN1 CDHR5 STAC TCF21 SHF PCDHB9 ZNF536 TMEM47 LINGO4 MOGAT2 ODAD3 C16orf89 ACACB TNR RAB9B TMEM132C FAM47E PCDHGA2 CAMKV KRTAP1-3 CRISP2 RSPH14 PCSK1N ERVFRD-1 RGS7 OTOGL UNC13C SORCS3 MYO3B TUBB4A MEGF10 DCDC1 GRIK3 FAM234B ADAMTS16 SRRM4 VSX2 GDF15 VIT MYOC CIMIP2B HMGCS2 KRT26 ZIK1 ATP2B3 UGT2B7 RAB3B ANKRD30A CPSF4L SSC5D LIX1 SYN3 CD207 WNT6 CDHR1 SLC16A11 UPB1 PCDH8 MASP2 DKKL1 GAL3ST2 ACSM6 ZNF728 PKHD1L1 CPB2 CILP2 SHISA8 SLC46A2 LONRF2 CYP2J2 PLEKHH1 PDZK1 GRIA2 CYP2A6 EMX2 PCP4 CCER2 ZNF610 SLC35F4 SLC9A4 GAL3ST3 CNTNAP3 PCDHGB2 MT3 KANK4 FAM180B FLG2 MISP NETO1 AGXT2 PPP2R2B AICDA ZDHHC11B WFIKKN1 EPCAM OR2T10 TCHH PLD5 HRG CPB1 ATP6V0A4 KRT81 RXFP2 CA3 HOXB8 NWD1 KRT73 AKR1D1 ENTREP1 RHO SRPK3 LMOD3 TMEM240 ZNF471 CMBL PADI3 LPO HTR4 CGA SYT9 FXYD1 STMN4 ATP1B2 SVIP MYOM2 RBPMS2 STK33 KRTAP10-12 GATA6 CSDC2 CDX4 GFRA1 AGR3 OR9Q1 HMGCLL1 TBATA CLPSL2 C8orf34 SLAIN1 GLDC SLC17A8 MOBP KREMEN2 ARHGAP36 ERN2 TEKTL1 TRPV6 UPP2 FRMD7 ACOT1 ZNF730 SLC2A11 GSTA1 CES1 NPIPB6 LRRC36 IRX6 NPTX2 TMEM252 OTOF PGC SH3BGR CACNA2D2 GARIN5B LRRN4 KRTAP4-7 NACAD POU3F3 CPLX2 POU3F2 OSR2 SCN3B STXBP6 TBX22 TPO HSPB3 ULK4 FAR2 DACT3 ANKDD1B KRTAP4-5 NAP1L3 KRTAP10-4 KRTAP10-8 NAT16 RHAG ADH1A MAST1 SLC60A1 MOGAT1 GPIHBP1 SOAT1 MSI1 ISX CILP CELF5 FAM237A STOML3 ABCA3 ACTN2 PNMT PTPRT YBX2 MAMDC2 NTNG2 DCD DZIP1L MYO1A NR5A1 GRIN3A KRT74 TMPRSS6 FAM171B BEX5 JAKMIP3 FGF17 PIEZO2 OVCH2 CDO1 PCDH10 ID4 FGF22 CFAP43 DPP10 FOXI3 RBFOX3 SOWAHB THRSP ADRA1B KCNA6 CACNB2 GREP1 AGT GMNC LRP2 MUC5AC PM20D1 UBXN10 MAGEE2 PDE11A PCDH20 DLK1 KCNK2 VSTM2A OBP2A ALLC RGS9 TMEM108 PGBDF NMRK2 ADCY8 TTYH1 WNT2B GPC5 PCDHA2 KRTAP1-1 UBE2L5 P4HTM IGFALS MGARP CPNE9 TBC1D26 MSMB AMBN KRT28 PIP IYD SEMA3G CIDEA F10 SERTM2 RANBP3L LGR5 GALNT9 AMPD1 NAT8 CPAMD8 SCD5 IQCJ C14orf180 RCOR2 CYP4F8 DHRS2 MEGF11 HSD3B2 CLVS2 CCDC27 SCGB1D2 WNT7B AK7 SCGN FBXO40 KRTAP5-8 ITIH6 TMEM63C C6 SPDEF PCDHGA5 TEKT3 GSX2 AQP9 SEC14L4 ADGRG2 MYH11 PPP1R1B RAI14 ESPN CLDN8 UPK1A UGT3A2 ADGRB1 PRDM6 MMP23B FAM156A SPINK1 LRRC26 GAN GSTA3 CLXN PLEKHA6 CLDN18 SERPINA11 F9 PLCB4 ANKRD2 MGAT3 TDRD5 CHGA IL1RAPL1 SCUBE3 CSTL1 CAPN13 TTLL2 KIAA1210 ABCB5 LAMC3 ARID3C RAB6C RHBDL1 MYOCD ZP1 CDH12 KRTAP4-6 TRABD2B SYT8 BHLHE41 TAC1 PRX ASTN2 WFDC6 FNDC5 CRIP3 MSLN NEUROD2 RBP3 POU4F3 FRMPD4 HMCN2 FGF13 RXRG KRTAP10-6 MACROD2 FUT5
Column: JCMM-25-6925-s006.xls-Down_DEGs-Supplementary_Table_S3_List_of_Differential_Express_Genes_DEGs_used_in_this_study
Caption: and 2173 down‐regulated genes were observed in psoriatic skin compared with normal skin (Table **S3**)  Table S3  Click here for additional data file

Paper: PMC8278092
